Paper: PMC6587650
Gene lists read by software from the paper's tables and supplementary files (Rummagene). Names were converted to human gene symbols, whatever the organism studied; row order is not kept.

Column: medscimonit-25-4401.nxml--Genes
Caption: be significant survival predictors. The related information of these 5 genes is shown in **Table 1**  Overall information of 5 genes constructing the prognostic signatureOTX1MATN4PI3ERVV-2NFE4
Genes (87): ABCB5, ADAM7, ADGRF1, ADIPOQ, AHSP, ALOXE3, AMER3, ANKFN1, ANXA8L1, AQP10, AQP5, BPIFA2, CA1, CD177, CLCNKB, CPLX2, CRABP1, CSN3, CYP1A1, DEFB125, DMRT2, ERP27, FCRL4, FDCSP, FEZF2, FGL1, FOXI1, FXYD4, GAGE1, GGTLC3, GLB1L3, GPRC6A, GRIK1, HAO1, HBG2, HMX2, HTR5A, IGF2, IGFL3, IL22RA2, ISX, KCNE5, KLF17, KLK1, KRT6A, LCE1C, LCN1, LCN15, LHFPL4, LY6L, MAGEC3, MDFIC2, MLANA, MUC16, NMRK2, NTSR2, PAGE2B, PAGE5, PI3, PLA2G4F, PLK5, PNMT, POU2AF2, POU3F4, PRSS38, PTPRZ1, RBBP8NL, RHAG, RHBG, SACK1A, SLC7A13, SMIM5, SMOC1, SP8, SPINK6, SPOCK3, STAP1, THBS4, TLX2, TLX3, TMEM61, TMPRSS11E, TTR, UGT1A4, UTS2R, VSTM2B, XKR7

Column: medscimonit-25-4401.nxml--Genes_1
Caption: be significant survival predictors. The related information of these 5 genes is shown in **Table 1**  Overall information of 5 genes constructing the prognostic signatureOTX1MATN4PI3ERVV-2NFE4
Genes (83): ADCYAP1, ANXA8, ASB5, ATP6V0A4, ATP6V0D2, ATP6V1B1, C10orf71, C1QL2, CABP2, CASP14, CDH7, CEACAM7, CIDEC, CLNK, CRISP2, CRP, CRYAA, CSMD3, CTNNA2, DAB1, DAZ1, DCAF4L2, DEFA3, DEFA4, DNTT, DRGX, EPPIN, FER1L6, FOXE1, GABRA3, GCG, GRM1, HBG1, HEPACAM2, HHATL, HSPB3, INSL4, IRS4, KERA, KIRREL3, KISS1, KLK4, LGI1, LHX3, LRRTM1, LUZP2, MAGEA11, MAGEB1, MAGEC2, MARCOL, MATN4, MCCD1, MOG, MYMX, NR5A1, NXPH2, OMG, PAGE4, PASD1, PDX1, PGPEP1L, PIP, PNLIP, PSCA, PSG5, RGS8, RLBP1, RTP3, S100A7, SERPINB3, SERTM2, SLC4A1, SLC4A9, SOHLH1, TMEM213, TNNT3, TRIM50, UBE2U, UGT2B28, VSTM2L, VTN, WFIKKN2, ZIC2

Column: medscimonit-25-4401.nxml--Genes_2
Caption: be significant survival predictors. The related information of these 5 genes is shown in **Table 1**  Overall information of 5 genes constructing the prognostic signatureOTX1MATN4PI3ERVV-2NFE4
Genes (85): ADRB1, AGBL1, ALPG, ALPP, AMER2, AQP6, ASCL4, ATP13A5, ATP6V1G3, BAAT, BSND, C1orf94, C20orf141, CACNG6, CCKAR, CGA, CHAT, CHRM1, CLDN8, CNMD, CRIPTO, CRISP3, DMRTA2, DPYSL5, FAM133A, FAM24B, FGF9, FOXI2, FRG2B, FRG2C, FRMD7, GCGR, GIMD1, GJD2, GNG13, GREM2, H2BW2, HBD, HBM, HEMGN, HMGA2, HTR1D, ISL1, KBTBD12, KRT13, LIN28B, LRRC52, MYH8, NPPB, NRK, NUPR2, OLFM4, OTX1, PAGE2, PCP4, PRG4, PSG4, PSG8, PSG9, RDH8, RHCG, RORB, ROS1, SBSN, SCRT1, SFTPB, SLC18A3, SLC24A2, SLC26A7, SPACA3, SPANXB1, SPANXN3, SRARP, ST8SIA3, STAC2, TBATA, TMEM215, TRPV5, TYR, UGT2B4, VWA5B1, XAGE5, ZDHHC22, ZNF114, ZPLD1
